Source: Rummagene, which extracts columns of genes from supplementary tables. Genes are given as human symbols even where the study used another organism, and not in the table's order.

Genes (805): UTP4, HSD17B4, AGK, FOXN4, ACVR1C, P4HA1, SLC25A4, RNF114, SLC16A1, COL11A1, SLA, ISCU, SLC44A1, TMEM120B, RADIL, SRSF1, KLHL2, PLK1, DDX39A, CNGB3, KLHL15, ELK4, SLC6A1, FMR1, MPP7, COMMD5, LOX, RNASEH2B, RPIA, METTL13, POR, UGCG, OTUD6B, FBXO5, TOLLIP, RRH, NRG2, PRKAG2, KCNQ2, TCP11L1, CRY2, TNS2, IRF5, KDM7A, UCKL1, SNIP1, HSPA4L, DNAJA1, RBM25, RAB10, STXBP2, RGP1, PRELID3B, TKT, E2F1, BZW1, CTNND2, H1-6, GNL1, ME2, PAPLN, TMEM88, G6PD, GAN, DHX32, ALDH1L1, CCNT2, NCOA3, COL6A3, COL12A1, KIF26A, HIVEP1, SCRT1, SACM1L, ATP2A2, STRA6, FKBP14, MTRF1, TOP2A, ACAT1, ANKRD39, GPM6A, TTC39C, PPFIA3, SLC25A25, PPP1CA, QRSL1, PBX1, NOB1, RTTN, GNG3, IFRD1, ACTN2, CRYBB2, KRT23, THSD7A, NFE2L2, TNN, RDH13, PCYT2, PRMT2, CCNG2, NSUN2, ARSK, SPNS1, PIDD1, SYT1, DOHH, SINHCAF, APBB3, TCP11L2, SLC1A3, TMEM168, LONRF1, ITGBL1, KCNB1, PDZD8, SLC25A24, RAB8A, FTSJ3, FAF1, SPEG, UBFD1, SAFB, COL1A1, FAT4, INPP5F, ATOH7, TPM1, MAT2A, ZMYND19, ATP5MF, COQ8B, GINS2, COPB2, HELQ, DNAJB6, PPM1A, C1QL1, TTYH2, ARRDC3, CFP, ACSS2, GPX3, CCDC134, OSBPL6, GPHB5, SLC35B4, TBX5, PRPF39, MYO18B, SSB, TSC22D1, ATCAY, HAUS6, TCF7L2, FASTKD1, CACNA2D4, LRRC40, MCF2L, GNAZ, UQCR10, MEAF6, S1PR3, OVCA2, POLR1A, TRRAP, RNF19A, UBE2Z, CDC7, SURF6, MYLIP, SLC35F2, CRPPA, KIF5C, KLHL32, SIAH2, NTRK2, BCL6, RYR2, POLE, PELI1, WDR43, CHST1, FKBP11, ZIC5, DLG5, PES1, VCAM1, SNX6, DAZAP2, GOT1, CDC5L, DAZAP1, SART1, RNF123, TP53INP1, MEF2A, MYADML2, TPR, PA2G4, CRY1, ABCB10, GJA1, SLC47A1, LIM2, PIK3R1, MKRN1, GALNT1, SDR16C5, CAMKK1, MARCKS, B4GALT3, MID1IP1, ABCC8, HABP2, SLC2A9, MYBPH, ZIC4, SHBG, MFN1, MMP23B, NR1D2, GMFB, DRC7, AGGF1, NME5, SH2D4A, NOCT, UTP15, PRSS8, CDR2L, CPSF3, ORC5, MEF2C, UBE2C, SOWAHA, MME, NFIL3, INHBB, SRPRA, HHATL, PACC1, FIBCD1, LDAF1, NRDC, SCAMP2, RRP1B, PFKFB1, CFL2, GDF5, NUP205, TAF6L, CDH6, NKX3-2, LRRN2, OSBPL1A, PPM1H, DPH2, ITCH, CIPC, DNAJA2, DDI2, TNNT1, EZH1, ALDH8A1, CUTC, HNRNPD, TUBB, VGLL4, GOLGA7, GRK3, ABHD13, ANAPC2, SLC25A14, STARD3, RAD54L2, NEMF, ORMDL2, SLC35D1, CARTPT, DUS1L, BMAL2, ACOT13, PPP2R5C, CORIN, SLC9A1, SLC25A28, SLC16A6, TPD52L2, PCOLCE2, TGFB3, FNBP1, POLD1, ADRA1B, HPCAL1, PTDSS2, TUBD1, SPARCL1, TTC14, SDF2, RRM1, SPG11, PPP2R5B, TUB, PSMC4, NELFA, TRIM25, HARBI1, RIMBP2, RAD54B, SPAG1, SERPINF1, ARL6, SV2B, ICE1, MATN3, SURF1, AURKB, FZD3, RGS17, DIS3L2, DCN, TNFRSF21, EIF4EBP1, HES1, UBAP2, RARB, RS1, ELMO2, ADAM11, ABI3BP, KHDRBS1, ZYG11B, TBX1, UQCR11, ST8SIA3, TBC1D30, SPAG5, RNF38, KLF8, SFRP5, SPTSSB, PIGQ, NUDT12, CASKIN1, RFWD3, SAMD1, NUP43, MAP3K4, PTP4A1, EIF5B, CCNA2, AMER2, TM9SF2, RNF166, TMEM86A, SMC2, COL16A1, SLC24A3, JMJD6, GRXCR1, RBM33, DGKE, PYM1, GNAT1, SELENOS, PPP1R1B, SPAST, AMD1, KANK1, HMGB1, BET1L, LDLRAP1, PER1, ACTC1, UTP18, FAM131A, MAMDC2, NOM1, STAM, TPM2, GABRA6, CPAMD8, FOXK2, ZFAND4, CAB39, ARHGEF18, NEFM, TMEM132C, ATPSCKMT, NCKAP5, COL1A2, DNAJC2, SBNO1, RRAS, MYOM1, MYL6, ABCA1, TUBB4B, NIPA2, FXYD6, LRIT2, METAP1D, GNGT1, SAT2, RPL14, SIRAL1, FAM107B, SLC49A4, ISYNA1, MGAT4B, JADE1, NNT, AP1S3, NCOR2, DIXDC1, SDHA, ZFYVE9, POLDIP2, MFAP4, CHRNA7, SLC27A2, IFITM5, GUCA1C, MRPL58, PALM2AKAP2, RHOBTB2, SYBU, PCDH8, SIPA1L2, SLC33A1, RD3, HSPA13, NFS1, VAT1, CABP1, SCN8A, RPP21, ANO1, HUNK, LINGO1, PNRC2, PLEKHH2, RORB, POMT1, COL28A1, BMS1, LIMK2, PLA2G3, ARFIP1, MYO10, DNM1, SQSTM1, TLCD5, PER3, SPECC1, OIP5, DUSP14, STOM, SKA3, ZFAND5, SNPH, BOK, RAB11A, PPA1, BAG5, PLEKHJ1, KIF19, ASF1A, ASCC2, NUDT14, ADRB1, SLC12A5, ZBTB25, SLC9D1, GTF2F1, FECH, RTEL1, NASP, CHMP4B, PEX19, TM4SF1, RFESD, MTBP, EPC1, SLMAP, KIF21A, CHTF8, MRPS18B, NMNAT1, CSRP2, CASP2, SDAD1, KATNB1, RPAP2, LANCL1, MPHOSPH6, PANX1, GLRB, TMTC3, DDB1, DNASE1L3, PITPNM2, RAB33B, RXFP3, KDM5B, EML6, SNX14, RNF168, PCDH9, HGD, BCOR, NGDN, HSD17B7, GDI2, CYP17A1, AS3MT, COL5A1, TIMM50, RNGTT, HYOU1, ANKRD16, FAIM2, JARID2, EP400, LIPC, SLC7A7, SLC9A7, KANK2, VWA5B1, COQ2, HDC, MAP2K1, SYTL2, TMEM126A, KIF16B, FBXO25, PDSS2, FHL1, TPM3, ACSL1, ATP8B1, ORAI1, PPOX, TUBA4A, LARP4, SLC16A3, PLEKHM2, BHLHE40, COL9A2, PUM3, SIK2, MYL2, AHCYL2, MAPRE3, EDN3, DPYSL2, IFI44L, ODAD4, HGSNAT, KLHDC2, NXNL2, AHI1, CNNM1, RRP9, ARHGEF12, RDH8, KAT7, CCPG1, CNTNAP1, BCAP31, MSN, RNF41, DTX4, KCNIP3, COL9A1, TBCB, ABCD3, ACBD5, CHAF1A, HAPLN1, CKMT2, NCAN, TPX2, DEDD2, YIPF1, ARHGEF9, H3-3A, M6PR, HES6, RORA, SACK1G, PPM1L, FITM2, DTNBP1, CCNH, INSIG2, PDLIM1, EPB41L5, FGFR2, BAX, AADAT, DHX38, VEGFA, FNDC1, SLC1A2, CBY1, UNC119, SOD3, CARD10, AEBP1, NVL, MARCKSL1, GABRG3, STAC2, MYL4, TOX2, ADORA1, PAQR4, NCAPH, SNED1, YARS2, CYTH1, RDH10, CPT1A, RAI14, FBXO11, WDR82, SLC22A15, NPC1L1, USP2, PDE12, TMX3, SHANK2, FUBP3, MYO19, HEATR1, CSRP3, LAMA3, TUBA1B, RIMKLA, MTCP1, CHMP5, WIPF2, ATAD1, ACTA2, PNN, VEGFC, PDLIM5, GNL3, UTP20, GABRR2, COL6A2, FNDC9, DCK, KDM6B, TIMP3, LARP7, PCBD1, NSMCE4A, GTF2H1, C1QC, RCOR1, FKBP1B, HACD3, BIRC5, PTPRD, GNGT2, ARMC6, TMEM17, DDX23, TUBA1C, NUCLEOLIN, SPC25, BCL9, CALN1, MSTO1, CTPS1, CYP27C1, PIP5K1B, ABHD6, CABP5, GRK7, SLC7A10, PLCD1, TSPOAP1, ADSS2, SYN2, ALKBH5, ZMAT4, GNB3, MYO9B, RAD9A, NTN4, DOT1L, ACYP1, QKI, GRINA, ENO2, SMAD4, BNIP3, CENPU, EMP3, ING3, HS2ST1, ABCB8, MED26, ENY2, IER5L, ANXA4, LIG3, HDAC4, S100A1, ARL16, MCTP1, EHBP1, COX11, DPF2, TANC2, HMGCR, IK, CBX7, PCLAF, GRK1, NLE1, CCDC106, TMBIM6, YME1L1, SYNGR1, PCGF5, TTC32, ZNF410, LTBP1, THOC3, RRS1, SLC13A4, SRPX2, CERS2, HDAC9, NMI, SLC4A10, SLC5A7, EVI5, NPB, CAMK2B, ZNHIT3, POGLUT1, MAF, LRRC15, LRRFIP1, MASP1, TRMT10B, CDR2, KMT5A, PARL, IQSEC1, RPS6KA3, SMYD5, PDGFRL, UCMA, PDE6G, ASTN2, SCO2, LGALS1, NBEA, ERLIN2, NSL1, GNAO1, TSEN34, PDCD2, CCNB1, SLC9B2, GNPTG, AFDN, BOP1, BTBD17, FBXO21, HS3ST2, DRG2, RBM34, EXOSC2, SLC16A7, AHSA1, AIFM1, SUCLA2, ITPR2, ACP7, KBTBD3, CDC26, GOLGA7B, GMEB1, ESPL1, TCTN1, DEXI, SLC10A7, AK1, PDE8B, NDRG1, TMED9, EVA1B, NDE1, CDK1, CSGALNACT1, RFXAP
Column: 41467_2017_432_MOESM3_ESM.xlsx-Table_1-Unnamed_6
Caption: Differential gene expression was subjected to one-way analysis of variance (ANOVA) analysis (P < 0.0**1**)  Supplementary Data 1

Paper: PMC5583187
